Paper: PMC8974155
Gene lists read by software from the paper's tables and supplementary files (Rummagene). Names were converted to human gene symbols, whatever the organism studied; row order is not kept.

Column: KBIE_13_2017567.nxml--Gene
Caption: we investigated the transcriptional level of individual EIF3 subunits in different breast cancer datasets (**Table 1**)  The transcription level of EIF3 Expression change in between different types of breast cancer and normal breast tissues (oncomine database)EIF3BEIF3CEIF3DEIF3EEIF3FEIF3GEIF3IEIF3L
Genes (8): EIF3B EIF3C EIF3D EIF3E EIF3F EIF3G EIF3I EIF3L
